Gene lists read by software from the paper's tables and supplementary files (Rummagene). Names were converted to human gene symbols, whatever the organism studied; row order is not kept.

Genes (1062): AADAT AARS2 AASS ABAT ABCA9 ABCB10 ABCB6 ABCB7 ABCB8 ABCD1 ABCD2 ABCD3 ABHD10 ABHD11 ACAA1 ACAA2 ACACB ACAD10 ACAD11 ACAD8 ACAD9 ACADL ACADM ACADS ACADSB ACADVL ACAT1 ACCS ACLY ACO2 ACOD1 ACOT11 ACOT13 ACOT2 ACOT7 ACOT9 ACP6 ACSF2 ACSF3 ACSL1 ACSL6 ACSM1 ACSM2A ACSM2B ACSM3 ACSM4 ACSM5 ACSS1 ACSS3 ADCK1 ADCK2 ADCY10 ADHFE1 AFG1L AFG3L2 AGMAT AGPAT4 AGXT AGXT2 AHCYL1 AIFM1 AIFM2 AIFM3 AK2 AK3 AK4 AKAP1 AKAP10 AKR1B10 AKR7A2 ALAS1 ALAS2 ALDH18A1 ALDH1B1 ALDH1L1 ALDH1L2 ALDH2 ALDH3A2 ALDH4A1 ALDH5A1 ALDH6A1 ALDH7A1 ALDH9A1 ALKBH1 ALKBH7 AMACR AMT ANGEL2 ANTKMT APEX1 APOO APOOL ARF5 ARG2 ARL2 ARMCX1 ARMCX2 ARMCX3 ARMCX6 ASPNAT ATAD3A ATAD3B ATP5F1A ATP5F1B ATP5F1C ATP5F1D ATP5F1E ATP5MC1 ATP5MC2 ATP5MC3 ATP5ME ATP5MF ATP5MF-PTCD1 ATP5MG ATP5MJ ATP5MK ATP5PB ATP5PD ATP5PF ATP5PO ATPAF1 ATPAF2 ATPSCKMT AUH AURKAIP1 BAD BAK1 BAX BBC3 BCAT2 BCKDHA BCKDHB BCKDK BCL2 BCL2A1 BCL2L1 BCL2L10 BCL2L11 BCL2L13 BCL2L2 BCO2 BCS1L BID BIK BLOC1S1 BNIP3 BNIP3L BOK BOLA1 BOLA3 BPHL C15orf61 C1QBP C2orf69 C5orf63 C8orf82 CA5A CA5B CARS2 CASP3 CASP8 CASP9 CAT CBR3 CBR4 CCDC127 CCDC51 CCDC90B CDK5RAP1 CEP89 CHCHD1 CHCHD2 CHCHD3 CHCHD4 CHCHD5 CHCHD6 CHCHD7 CHDH CHPT1 CISD1 CKMT1A CKMT1B CKMT2 CLPB CLPP CLPX CLYBL CMC1 CMC2 CMC4 CMPK2 COA1 COA3 COA4 COA5 COA6 COA7 COA8 COASY COMT COMTD1 COQ10A COQ10B COQ2 COQ3 COQ4 COQ5 COQ6 COQ7 COQ8A COQ8B COQ9 COX10 COX11 COX14 COX15 COX16 COX17 COX18 COX19 COX20 COX4I1 COX4I2 COX5A COX5B COX6A1 COX6A2 COX6B1 COX6B2 COX6C COX7A1 COX7A2 COX7A2L COX7B COX7B2 COX7C COX8A COXFA4 COXFA4L3 CPOX CPS1 CPT1A CPT1B CPT1C CPT2 CRAT CRLS1 CROT CRY1 CRYZ CS CSKMT CYB5B CYB5R3 CYC1 CYCS CYP11B1 CYP11B2 CYP24A1 CYP27A1 CYP27B1 D2HGDH DAP3 DARS2 DBI DBT DCAKD DCXR DDX28 DECR1 DELE1 DGLUCY DGUOK DHODH DHRS2 DHRS7B DHTKD1 DHX30 DIABLO DLAT DLD DLST DMAC1 DMAC2 DMAC2L DMGDH DMPK DNA2 DNAJC11 DNAJC15 DNAJC19 DNAJC30 DNAJC4 DNLZ DNM1L DTYMK DUS2 DUT EARS2 ECHDC1 ECHDC2 ECHDC3 ECHS1 ECI1 ECI2 ECSIT EFHD1 EHHADH ELAC2 ENDOG EPHX2 ERAL1 ETFA ETFB ETFBKMT ETFDH ETFRF1 ETHE1 EXD2 EXOG FABP1 FAHD1 FAHD2A FAM162A FAM185A FARS2 FASN FASTK FASTKD1 FASTKD2 FASTKD3 FASTKD4 FASTKD5 FBXL4 FDPS FDX1 FDX2 FDXR FECH FH FHIT FIS1 FKBP10 FKBP8 FLAD1 FMC1 FOXRED1 FPGS FTH1 FTMT FUNDC1 FUNDC2 FXN GADD45GIP1 GARS1 GATB GATC GATD3 GATM GCAT GCDH GCSH GDAP1 GFER GFM1 GFM2 GHITM GLDC GLOD4 GLRX2 GLRX5 GLS GLS2 GLUD1 GLYAT GLYCTK GOLPH3 GOT2 GPAM GPAT2 GPD2 GPT2 GPX1 GPX4 GRHPR GRPEL1 GRPEL2 GRSF1 GSR GSTK1 GSTZ1 GTPBP10 GTPBP3 GTPBP6 GUF1 GUK1 HADH HADHA HADHB HAGH HAO2 HARS2 HCCS HDHD3 HDHD5 HEBP1 HEMK1 HIBADH HIBCH HIGD1A HIGD2A HINT1 HINT2 HINT3 HMGCL HMGCS2 HOGA1 HPDL HSCB HSD17B10 HSD17B4 HSDL1 HSDL2 HSPA9 HSPD1 HSPE1 HTATIP2 HTD2 HTRA2 IARS2 IBA57 IDE IDH2 IDH3A IDH3B IDH3G IDI1 IMMP1L IMMP2L IMMT ISCA1 ISCA2 ISCU ISOC2 IVD KARS1 KMO KYAT3 L2HGDH LACTB LACTB2 LAP3 LARS2 LDHAL6B LDHB LDHD LETM1 LETM2 LETMD1 LIAS LIG3 LIPT1 LIPT2 LONP1 LRPPRC LYPLA1 LYPLAL1 LYRM1 LYRM2 LYRM4 LYRM7 LYRM9 MACROD1 MAIP1 MALSU1 MAOA MAOB MARCHF5 MARS2 MAVS MCAT MCCC1 MCEE MCL1 MCRIP2 MCU MCUB MCUR1 MDH2 ME2 ME3 MECR METAP1D METTL15 METTL17 METTL4 METTL5 METTL8 MFF MFN1 MFN2 MGARP MGME1 MGST1 MGST3 MICOS10 MICOS13 MICU1 MICU2 MICU3 MIEF1 MIGA1 MIGA2 MIMS1 MIMS2 MIPEP MISO1 MIX23 MLYCD MMAA MMAB MMADHC MMUT MOCS1 MPC1 MPC1L MPC2 MPST MPV17 MPV17L2 MRM2 MRM3 MRPL1 MRPL10 MRPL11 MRPL12 MRPL13 MRPL14 MRPL15 MRPL16 MRPL17 MRPL18 MRPL19 MRPL2 MRPL20 MRPL21 MRPL22 MRPL24 MRPL27 MRPL28 MRPL3 MRPL30 MRPL32 MRPL33 MRPL34 MRPL35 MRPL36 MRPL37 MRPL38 MRPL39 MRPL4 MRPL40 MRPL41 MRPL42 MRPL43 MRPL44 MRPL46 MRPL47 MRPL48 MRPL49 MRPL50 MRPL51 MRPL52 MRPL53 MRPL54 MRPL55 MRPL57 MRPL58 MRPL9 MRPS10 MRPS11 MRPS14 MRPS15 MRPS16 MRPS17 MRPS18A MRPS18C MRPS2 MRPS21 MRPS22 MRPS23 MRPS24 MRPS25 MRPS26 MRPS27 MRPS28 MRPS30 MRPS31 MRPS33 MRPS34 MRPS35 MRPS5 MRPS6 MRPS7 MRPS9 MRRF MRS2 MSRB2 MSRB3 MTARC1 MTARC2 MTCH1 MTERF1 MTERF2 MTERF3 MTERF4 MTFMT MTFP1 MTFR1 MTFR1L MTFR2 MTG1 MTG2 MTHFD1L MTHFD2 MTHFD2L MTHFS MTIF2 MTIF3 MTO1 MTPAP MTRES1 MTRF1 MTRF1L MTRFR MTX1 MTX2 MTX3 MUL1 MUTYH MYG1 NADK2 NAGS NARS2 NAXD NAXE NBR1 NDUFA1 NDUFA10 NDUFA11 NDUFA12 NDUFA13 NDUFA2 NDUFA5 NDUFA7 NDUFA8 NDUFA9 NDUFAB1 NDUFAF1 NDUFAF2 NDUFAF3 NDUFAF4 NDUFAF5 NDUFAF6 NDUFAF7 NDUFAF8 NDUFB1 NDUFB10 NDUFB11 NDUFB2 NDUFB3 NDUFB4 NDUFB5 NDUFB6 NDUFB7 NDUFB8 NDUFB9 NDUFC1 NDUFC2 NDUFS2 NDUFS4 NDUFS5 NDUFS6 NDUFS7 NDUFS8 NDUFV1 NDUFV2 NDUFV3 NFS1 NFU1 NGRN NIF3L1 NIPSNAP1 NIPSNAP2 NIPSNAP3A NIPSNAP3B NIT1 NIT2 NLN NLRX1 NME3 NME4 NME6 NMNAT3 NNT NOA1 NOCT NRDC NSUN2 NSUN3 NSUN4 NT5DC2 NT5DC3 NT5M NTHL1 NUBPL NUDT13 NUDT19 NUDT2 NUDT5 NUDT6 NUDT8 NUDT9 OAT OCIAD1 OCIAD2 OGDH OGDHL OGG1 OMA1 OPA1 OPA3 OSBPL1A OSGEPL1 OTC OXA1L OXCT1 OXCT2 OXLD1 OXNAD1 OXR1 OXSM PABPC5 PAICS PANK2 PARK7 PARS2 PC PCBD2 PCCA PCCB PDE12 PDE2A PDF PDHA1 PDHA2 PDHB PDHX PDK1 PDK2 PDK3 PDK4 PDP1 PDP2 PDPR PDSS1 PDSS2 PET100 PET117 PEX11B PGAM5 PGS1 PHB1 PHB2 PHYH PICK1 PIF1 PIGBOS1 PINK1 PISD PITRM1 PLD6 PLGRKT PLPBP PMAIP1 PMPCA PMPCB PNKD PNPLA8 PNPO PNPT1 POLB POLDIP2 POLG POLG2 POLQ POLRMT PPA2 PPIF PPM1K PPOX PPTC7 PRDX2 PRDX3 PRDX4 PRDX5 PRDX6 PRELID1 PRELID2 PRELID3A PRELID3B PREPL PRIMPOL PRKN PRODH PRODH2 PRORP PRSS35 PRXL2A PTCD1 PTCD2 PTCD3 PTGES2 PTGR3 PTRH1 PTRH2 PUS1 PUSL1 PXMP2 PXMP4 PYCR1 PYCR2 PYURF QDPR QRSL1 QTRT1 RAB24 RAB5IF RARS2 RBFA RCC1L RDH14 RECQL4 REXO2 RFK RHOT1 RHOT2 RIDA RMDN1 RMDN3 RMND1 RNASEH1 ROMO1 RPIA RPUSD3 RPUSD4 RSAD1 RTL10 RTN4IP1 SAMM50 SARDH SCO1 SCO2 SCP2 SDHA SDHAF1 SDHAF2 SDHAF3 SDHAF4 SDHB SDHC SDHD SDR39U1 SDSL SELENOO SEPTIN4 SERAC1 SERHL2 SETD9 SFXN1 SFXN2 SFXN3 SFXN4 SFXN5 SHMT2 SIRT3 SIRT4 SIRT5 SLC25A1 SLC25A10 SLC25A11 SLC25A12 SLC25A13 SLC25A14 SLC25A15 SLC25A16 SLC25A18 SLC25A19 SLC25A20 SLC25A21 SLC25A22 SLC25A23 SLC25A25 SLC25A27 SLC25A28 SLC25A29 SLC25A3 SLC25A30 SLC25A31 SLC25A32 SLC25A33 SLC25A34 SLC25A35 SLC25A36 SLC25A37 SLC25A38 SLC25A39 SLC25A4 SLC25A40 SLC25A41 SLC25A42 SLC25A43 SLC25A44 SLC25A45 SLC25A46 SLC25A47 SLC25A48 SLC25A5 SLC25A51 SLC25A52 SLC25A53 SLC25A6 SLC30A9 SLC8B1 SLIRP SMIM20 SMIM8 SNAP29 SND1 SOD1 SPATA19 SPATA20 SPG7 SPHK2 SPHKAP SPIRE1 SPR SPRYD4 SPTLC2 SQOR STAR STARD7 STOM STOML2 STX17 STYXL1 SUCLA2 SUCLG1 SUCLG2 SUGCT SUOX SUPV3L1 SYNJ2BP TACO1 TAFAZZIN TARS2 TCAIM TDRKH TEFM TFAM TFB1M TFB2M THEM4 THEM5 THG1L THNSL1 TIMCC TIMM10 TIMM10B TIMM13 TIMM17A TIMM17B TIMM21 TIMM23 TIMM29 TIMM44 TIMM50 TIMM8A TIMM8B TIMM9 TIMMDC1 TK2 TMEM11 TMEM126A TMEM126B TMEM143 TMEM177 TMEM186 TMEM205 TMEM65 TMEM70 TMLHE TOMM20 TOMM20L TOMM22 TOMM34 TOMM40 TOMM40L TOMM5 TOMM6 TOMM7 TOMM70 TOP1MT TRAP1 TRIAP1 TRIT1 TRMT1 TRMT10C TRMT2B TRMT5 TRMT61B TRMU TRNT1 TRUB2 TSFM TSPO TST TSTD1 TTC19 TUFM TWNK TXN2 TXNRD1 TXNRD2 UCP1 UCP2 UCP3 UNG UQCC1 UQCC2 UQCC3 UQCC4 UQCR10 UQCR11 UQCRB UQCRC1 UQCRC2 UQCRFS1 UQCRH UQCRQ USP30 VDAC1 VDAC2 VDAC3 VPS13D VWA8 WARS2 XPNPEP3 YARS2 YBEY YME1L1 YRDC
Column: Table1.xlsx-Sheet1-EnsemblGeneID

Genes (1133): AADAT AARS2 AASS ABAT ABCA9 ABCB10 ABCB6 ABCB7 ABCB8 ABCD1 ABCD2 ABCD3 ABHD10 ABHD11 ACAA1 ACAA2 ACACA ACACB ACAD10 ACAD11 ACAD8 ACAD9 ACADL ACADM ACADS ACADSB ACADVL ACAT1 ACCS ACLY ACO2 ACOD1 ACOT11 ACOT13 ACOT2 ACOT7 ACOT9 ACP6 ACSF2 ACSF3 ACSL1 ACSL6 ACSM1 ACSM2A ACSM2B ACSM3 ACSM4 ACSM5 ACSS1 ACSS3 ADCK1 ADCK2 ADCK5 ADCY10 ADHFE1 AFG1L AFG3L2 AGK AGMAT AGPAT4 AGPAT5 AGXT AGXT2 AHCYL1 AIFM1 AIFM2 AIFM3 AK2 AK3 AK4 AKAP1 AKAP10 AKR1B10 AKR7A2 ALAS1 ALAS2 ALDH18A1 ALDH1B1 ALDH1L1 ALDH1L2 ALDH2 ALDH3A2 ALDH4A1 ALDH5A1 ALDH6A1 ALDH7A1 ALDH9A1 ALKBH1 ALKBH7 AMACR AMT ANGEL2 ANTKMT APEX1 APOO APOOL ARF5 ARG2 ARL2 ARMC10 ARMCX1 ARMCX2 ARMCX3 ARMCX6 ASPNAT ATAD1 ATAD3A ATAD3B ATP23 ATP5F1A ATP5F1B ATP5F1C ATP5F1D ATP5F1E ATP5IF1 ATP5MC1 ATP5MC2 ATP5MC3 ATP5ME ATP5MF ATP5MF-PTCD1 ATP5MG ATP5MJ ATP5MK ATP5PB ATP5PD ATP5PF ATP5PO ATPAF1 ATPAF2 ATPSCKMT AUH AURKAIP1 BAD BAK1 BAX BBC3 BCAT2 BCKDHA BCKDHB BCKDK BCL2 BCL2A1 BCL2L1 BCL2L10 BCL2L11 BCL2L13 BCL2L2 BCO2 BCS1L BDH1 BID BIK BLOC1S1 BNIP3 BNIP3L BOK BOLA1 BOLA3 BPHL C15orf61 C1QBP C2orf69 C5orf63 C6orf136 C8orf82 CA5A CA5B CARS2 CASP3 CASP8 CASP9 CAT CBR3 CBR4 CCDC127 CCDC51 CCDC90B CDK5RAP1 CEP89 CHCHD1 CHCHD10 CHCHD2 CHCHD3 CHCHD4 CHCHD5 CHCHD6 CHCHD7 CHDH CHPT1 CISD1 CISD3 CKMT1A CKMT1B CKMT2 CLPB CLPP CLPX CLYBL CMC1 CMC2 CMC4 CMPK2 COA1 COA3 COA4 COA5 COA6 COA7 COA8 COASY COMT COMTD1 COQ10A COQ10B COQ2 COQ3 COQ4 COQ5 COQ6 COQ7 COQ8A COQ8B COQ9 COX10 COX11 COX14 COX15 COX16 COX17 COX18 COX19 COX20 COX4I1 COX4I2 COX5A COX5B COX6A1 COX6A2 COX6B1 COX6B2 COX6C COX7A1 COX7A2 COX7A2L COX7B COX7B2 COX7C COX8A COX8C COXFA4 COXFA4L3 CPOX CPS1 CPT1A CPT1B CPT1C CPT2 CRAT CRLS1 CROT CRY1 CRYZ CS CSKMT CYB5B CYB5R3 CYC1 CYCS CYP11A1 CYP11B1 CYP11B2 CYP24A1 CYP27A1 CYP27B1 D2HGDH DAP3 DARS2 DBI DBT DCAKD DCXR DDX28 DECR1 DELE1 DGLUCY DGUOK DHODH DHRS1 DHRS2 DHRS4 DHRS7B DHTKD1 DHX30 DIABLO DLAT DLD DLST DMAC1 DMAC2 DMAC2L DMGDH DMPK DNA2 DNAJA3 DNAJC11 DNAJC15 DNAJC19 DNAJC28 DNAJC30 DNAJC4 DNLZ DNM1L DTYMK DUS2 DUT EARS2 ECH1 ECHDC1 ECHDC2 ECHDC3 ECHS1 ECI1 ECI2 ECSIT EFHD1 EHHADH ELAC2 ENDOG EPHX2 ERAL1 ETFA ETFB ETFBKMT ETFDH ETFRF1 ETHE1 EXD2 EXOG FABP1 FAHD1 FAHD2A FAM162A FAM185A FARS2 FASN FASTK FASTKD1 FASTKD2 FASTKD3 FASTKD4 FASTKD5 FBXL4 FDPS FDX1 FDX2 FDXR FECH FH FHIT FIS1 FKBP10 FKBP8 FLAD1 FMC1 FOXRED1 FPGS FTH1 FTMT FUNDC1 FUNDC2 FXN GADD45GIP1 GARS1 GATB GATC GATD3 GATM GCAT GCDH GCSH GDAP1 GFER GFM1 GFM2 GHITM GLDC GLOD4 GLRX2 GLRX5 GLS GLS2 GLUD1 GLUD2 GLYAT GLYCTK GOLPH3 GOT2 GPAM GPAT2 GPD2 GPT2 GPX1 GPX4 GRHPR GRPEL1 GRPEL2 GRSF1 GSR GSTK1 GSTZ1 GTPBP10 GTPBP3 GTPBP6 GUF1 GUK1 HADH HADHA HADHB HAGH HAO2 HARS2 HCCS HDHD3 HDHD5 HEBP1 HEMK1 HIBADH HIBCH HIGD1A HIGD2A HINT1 HINT2 HINT3 HMGCL HMGCS2 HOGA1 HPDL HSCB HSD17B10 HSD17B4 HSD17B8 HSDL1 HSDL2 HSPA9 HSPD1 HSPE1 HTATIP2 HTD2 HTRA2 IARS2 IBA57 IDE IDH2 IDH3A IDH3B IDH3G IDI1 IFI27 IMMP1L IMMP2L IMMT ISCA1 ISCA2 ISCU ISOC2 IVD KARS1 KGD4 KMO KYAT3 L2HGDH LACTB LACTB2 LAP3 LARS2 LDHAL6B LDHB LDHD LETM1 LETM2 LETMD1 LIAS LIG3 LIPT1 LIPT2 LONP1 LRPPRC LYPLA1 LYPLAL1 LYRM1 LYRM2 LYRM4 LYRM7 LYRM9 MACROD1 MAIP1 MALSU1 MAOA MAOB MARCHF5 MARS2 MAVS MCAT MCCC1 MCCC2 MCCD1 MCEE MCL1 MCRIP2 MCU MCUB MCUR1 MDH2 ME2 ME3 MECR METAP1D METTL15 METTL17 METTL4 METTL5 METTL8 MFF MFN1 MFN2 MGARP MGME1 MGST1 MGST3 MICOS10 MICOS13 MICU1 MICU2 MICU3 MIEF1 MIEF2 MIGA1 MIGA2 MIMS1 MIMS2 MIPEP MISO1 MIX23 MLYCD MMAA MMAB MMADHC MMUT MOCS1 MPC1 MPC1L MPC2 MPST MPV17 MPV17L MPV17L2 MRM1 MRM2 MRM3 MRPL1 MRPL10 MRPL11 MRPL12 MRPL13 MRPL14 MRPL15 MRPL16 MRPL17 MRPL18 MRPL19 MRPL2 MRPL20 MRPL21 MRPL22 MRPL23 MRPL24 MRPL27 MRPL28 MRPL3 MRPL30 MRPL32 MRPL33 MRPL34 MRPL35 MRPL36 MRPL37 MRPL38 MRPL39 MRPL4 MRPL40 MRPL41 MRPL42 MRPL43 MRPL44 MRPL45 MRPL46 MRPL47 MRPL48 MRPL49 MRPL50 MRPL51 MRPL52 MRPL53 MRPL54 MRPL55 MRPL57 MRPL58 MRPL9 MRPS10 MRPS11 MRPS12 MRPS14 MRPS15 MRPS16 MRPS17 MRPS18A MRPS18B MRPS18C MRPS2 MRPS21 MRPS22 MRPS23 MRPS24 MRPS25 MRPS26 MRPS27 MRPS28 MRPS30 MRPS31 MRPS33 MRPS34 MRPS35 MRPS5 MRPS6 MRPS7 MRPS9 MRRF MRS2 MSRA MSRB2 MSRB3 MT-ATP6 MT-ATP8 MT-CO1 MT-CO2 MT-CO3 MT-CYB MT-ND1 MT-ND2 MT-ND3 MT-ND4 MT-ND4L MT-ND5 MT-ND6 MTARC1 MTARC2 MTCH1 MTCH2 MTERF1 MTERF2 MTERF3 MTERF4 MTFMT MTFP1 MTFR1 MTFR1L MTFR2 MTG1 MTG2 MTHFD1L MTHFD2 MTHFD2L MTHFS MTIF2 MTIF3 MTO1 MTPAP MTRES1 MTRF1 MTRF1L MTRFR MTX1 MTX2 MTX3 MUL1 MUTYH MYG1 MYO19 NADK2 NAGS NARS2 NAXD NAXE NBR1 NDUFA1 NDUFA10 NDUFA11 NDUFA12 NDUFA13 NDUFA2 NDUFA3 NDUFA5 NDUFA6 NDUFA7 NDUFA8 NDUFA9 NDUFAB1 NDUFAF1 NDUFAF2 NDUFAF3 NDUFAF4 NDUFAF5 NDUFAF6 NDUFAF7 NDUFAF8 NDUFB1 NDUFB10 NDUFB11 NDUFB2 NDUFB3 NDUFB4 NDUFB5 NDUFB6 NDUFB7 NDUFB8 NDUFB9 NDUFC1 NDUFC2 NDUFS1 NDUFS2 NDUFS3 NDUFS4 NDUFS5 NDUFS6 NDUFS7 NDUFS8 NDUFV1 NDUFV2 NDUFV3 NEU4 NFS1 NFU1 NGRN NIF3L1 NIPSNAP1 NIPSNAP2 NIPSNAP3A NIPSNAP3B NIT1 NIT2 NLN NLRX1 NME3 NME4 NME6 NMNAT3 NNT NOA1 NOCT NRDC NSUN2 NSUN3 NSUN4 NT5DC2 NT5DC3 NT5M NTHL1 NUBPL NUDT13 NUDT19 NUDT2 NUDT5 NUDT6 NUDT8 NUDT9 OAT OCIAD1 OCIAD2 OGDH OGDHL OGG1 OMA1 OPA1 OPA3 OSBPL1A OSGEPL1 OTC OXA1L OXCT1 OXCT2 OXLD1 OXNAD1 OXR1 OXSM PABPC5 PAICS PAM16 PANK2 PARK7 PARL PARS2 PC PCBD2 PCCA PCCB PCK2 PDE12 PDE2A PDF PDHA1 PDHA2 PDHB PDHX PDK1 PDK2 PDK3 PDK4 PDP1 PDP2 PDPR PDSS1 PDSS2 PET100 PET117 PEX11B PGAM5 PGS1 PHB1 PHB2 PHYH PICK1 PIF1 PIGBOS1 PINK1 PISD PITRM1 PLD6 PLGRKT PLPBP PLSCR3 PMAIP1 PMPCA PMPCB PNKD PNPLA8 PNPO PNPT1 POLB POLDIP2 POLG POLG2 POLQ POLRMT PPA2 PPIF PPM1K PPOX PPTC7 PRDX2 PRDX3 PRDX4 PRDX5 PRDX6 PRELID1 PRELID2 PRELID3A PRELID3B PREPL PRIMPOL PRKACA PRKN PRODH PRODH2 PRORP PRSS35 PRXL2A PTCD1 PTCD2 PTCD3 PTGES2 PTGR3 PTPMT1 PTRH1 PTRH2 PUS1 PUSL1 PXMP2 PXMP4 PYCR1 PYCR2 PYURF QDPR QRSL1 QTRT1 RAB24 RAB5IF RARS2 RBFA RCC1L RDH13 RDH14 RECQL4 REXO2 RFK RHOT1 RHOT2 RIDA RMDN1 RMDN3 RMND1 RNASEH1 ROMO1 RPIA RPUSD3 RPUSD4 RSAD1 RTL10 RTN4IP1 SAMM50 SARDH SARS2 SCO1 SCO2 SCP2 SDHA SDHAF1 SDHAF2 SDHAF3 SDHAF4 SDHB SDHC SDHD SDR39U1 SDSL SELENOO SEPTIN4 SERAC1 SERHL2 SETD9 SFXN1 SFXN2 SFXN3 SFXN4 SFXN5 SHMT2 SIRT3 SIRT4 SIRT5 SLC25A1 SLC25A10 SLC25A11 SLC25A12 SLC25A13 SLC25A14 SLC25A15 SLC25A16 SLC25A18 SLC25A19 SLC25A20 SLC25A21 SLC25A22 SLC25A23 SLC25A24 SLC25A25 SLC25A26 SLC25A27 SLC25A28 SLC25A29 SLC25A3 SLC25A30 SLC25A31 SLC25A32 SLC25A33 SLC25A34 SLC25A35 SLC25A36 SLC25A37 SLC25A38 SLC25A39 SLC25A4 SLC25A40 SLC25A41 SLC25A42 SLC25A43 SLC25A44 SLC25A45 SLC25A46 SLC25A47 SLC25A48 SLC25A5 SLC25A51 SLC25A52 SLC25A53 SLC25A6 SLC30A9 SLC8B1 SLIRP SMDT1 SMIM20 SMIM8 SNAP29 SND1 SOD1 SOD2 SPATA19 SPATA20 SPG7 SPHK2 SPHKAP SPIRE1 SPR SPRYD4 SPTLC2 SQOR SSBP1 STAR STARD7 STOM STOML2 STX17 STYXL1 SUCLA2 SUCLG1 SUCLG2 SUGCT SUOX SUPV3L1 SURF1 SYNJ2BP TACO1 TAMM41 TARS2 TCAIM TDRKH TEFM TFAM TFB1M TFB2M THEM4 THEM5 THG1L THNSL1 TIMCC TIMM10 TIMM10B TIMM13 TIMM17A TIMM17B TIMM21 TIMM22 TIMM23 TIMM29 TIMM44 TIMM50 TIMM8A TIMM8B TIMM9 TIMMDC1 TK2 TMEM11 TMEM126A TMEM126B TMEM143 TMEM14C TMEM177 TMEM186 TMEM205 TMEM65 TMEM70 TMLHE TOMM20 TOMM20L TOMM22 TOMM34 TOMM40 TOMM40L TOMM5 TOMM6 TOMM7 TOMM70 TOP1MT TOP3A TRAP1 TRIAP1 TRIT1 TRMT1 TRMT10C TRMT2B TRMT5 TRMT61B TRMU TRNT1 TRUB2 TSFM TSPO TST TSTD1 TTC19 TUFM TWNK TXN2 TXNRD1 TXNRD2 UCP1 UCP2 UCP3 UNG UQCC1 UQCC2 UQCC3 UQCC4 UQCR10 UQCR11 UQCRB UQCRC1 UQCRC2 UQCRFS1 UQCRH UQCRQ USP30 VARS2 VDAC1 VDAC2 VDAC3 VPS13D VWA8 WARS2 XPNPEP3 YARS2 YBEY YME1L1 YRDC
Column: Table1.xlsx-Sheet1-Symbol

Paper: PMC12675431
